Paper: PMC5112496
Gene lists read by software from the paper's tables and supplementary files (Rummagene). Names were converted to human gene symbols, whatever the organism studied; row order is not kept.

Column: PHY2-4-e13018.nxml--Target
Caption: mortar and pestle. Total RNA was isolated from 50 mg of powdered tissue using **1**  Real time PCR primer sequences for porcine MAMDC4 and associated housekeeping genes. Annealing temperatures determined empiricallyB2MIGAPDHHMBS2HPRTMAMDC4RPL19SDHA
Genes (5): GAPDH, HPRT1, MAMDC4, RPL19, SDHA
